Paper: PMC7403317 (part 10 of 10)
Source: Rummagene, which extracts columns of genes from supplementary tables. Genes are given as human symbols even where the study used another organism, and not in the table's order.

Column: 41598_2020_69905_MOESM5_ESM.xlsx-3_4-Unnamed_4
Caption: MIR205HG and PCAT18 in both cohorts (R > 0.3 p-value < 0.05) (Supplementary data **3.1**)  Supplementary Data 3
Genes (1363): A2ML1, AADACL4, AASDH, ABCB4, ABCG4, ABCG5, ABHD11, ABHD12B, ABHD14A, ABHD14B, ACCSL, ACHE, ACKR2, ACVR2A, ADAM20, ADAP1, ADAR, ADAT1, ADCY3, ADCY8, ADPRS, ADRA1D, AFF1, AGMAT, AGPAT5, AHCY, AHNAK, AHSG, AIRIM, AK9, AKAP14, AKAP7, AKAP8, AKR1D1, ALDOB, ALG2, ALKBH5, ALOX12, ALPK3, AMDHD1, AMELX, ANGPTL7, ANKK1, ANKRD35, ANKRD39, ANKRD53, ANKS6, ANO2, ANO4, ANP32E, ANXA10, ANXA13, AP4M1, APBA2, APEX1, APH1A, APPL2, AQP2, ARB2A, ARF6, ARFIP1, ARHGAP1, ARHGAP10, ARHGAP35, ARHGEF37, ARHGEF38, ARID3B, ARK2C, ARLN, ARMC2, ARMCX3, ARMCX4, ARMCX5, ARRDC1, ARRDC2, ASAP1, ASB1, ASB15, ASCL1, ASCL3, ASZ1, ATF6B, ATL3, ATN1, ATOSB, ATP12A, ATP1B1, ATP2B2, ATP2C2, ATP5MF, ATP6V1D, ATP8B1, ATPAF2, ATXN1, ATXN3L, AURKB, AURKC, AWAT2, BARX2, BATF2, BAZ2B, BBLN, BCAS4, BCKDHB, BCLAF3, BEGAIN, BKGD, BLOC1S5, BLTP1, BMP5, BOK, BORA, BPGM, BPHL, BSN, BSPH1, BST2, BTBD2, BTNL3, BYSL, C12orf57, C12orf60, C17orf75, C19orf18, C19orf53, C1D, C1QBP, C1QTNF7, C1orf115, C1orf146, C3orf62, C3orf70, C4orf50, CA10, CA14, CA5B, CABCOCO1, CABP7, CACNG6, CACNG7, CACNG8, CALB2, CALN1, CAND2, CAPN3, CAPN5, CAPN9, CARD10, CATSPERB, CBR4, CBX5, CCDC149, CCDC198, CCDC30, CCDC54, CCDC91, CCL4, CCNB1IP1, CCNB3, CCNT1, CCR9, CCSER1, CCT2, CCT3, CD164L2, CD19, CD207, CD320, CD70, CDC25A, CDC50B, CDCA2, CDCA3, CDCA4, CDCA8, CDH19, CDK12, CDK18, CDK4, CDKL3, CDKL4, CDNF, CDV3, CDY2A, CDY2B, CEACAM6, CELA3A, CENPC, CENPV, CEP44, CEP57L1, CFAP299, CFL1, CGNL1, CHAC2, CHCHD4, CHI3L2, CHRNA5, CIMAP1B, CISD3, CKAP2, CLCA2, CLCN2, CLCN3, CLDN16, CLEC4E, CLGN, CLMN, CLN6, CLNS1A, CLP1, CLPP, CLRN2, CMPK2, CMTM4, CMTM5, CNBP, CNTN2, CNTNAP4, COA6, COL24A1, COL27A1, COL28A1, COL9A3, COLGALT2, COLQ, COMMD5, COPS4, COPS7A, COQ5, COTL1, COX10, COX15, COX20, COX5A, COX6A2, COX8A, CPE, CPLX1, CPSF7, CRAT, CREB1, CREB3L1, CREB3L4, CRIP2, CRIPTO, CRLS1, CROT, CRTC2, CRYGC, CRYGS, CSAG1, CSAG3, CSRNP1, CT55, CTDNEP1, CTSA, CTSG, CTXN1, CTXN2, CWC25, CXADR, CXCL17, CYC1, CYP24A1, CYP27A1, CYP27B1, CYP4F11, DAB1, DAND5, DAP3, DBH, DBNDD1, DCAF15, DCLK3, DCT, DDX52, DEFA1, DEFA1B, DEFB113, DGKD, DHX33, DIDO1, DIO3, DKC1, DLG3, DLX3, DMXL1, DNAAF9, DNAI2, DNAJB14, DNAJC5, DNASE1, DNMBP, DNPH1, DOHH, DOP1A, DPF2, DPP6, DPP9, DPPA5, DPYSL5, DRC1, DSG1, DTNBP1, DTX3L, DUS3L, DUSP4, DYNC1I2, DYNC2LI1, DYRK3, DYTN, EAF2, EBPL, ECE2, EEF2, EFCAB13, EFNB2, EFNB3, EID2B, EIF2AK2, EIF2S3, EIF5A, ELAPOR1, ELAPOR2, ELAVL1, ELMOD2, ELP5, EML5, EML6, ENAM, ENHO, ENTREP3, EPB41L4A, EPHA6, EPHB3, EPHX3, EPN2, EPS8L1, ERBB2, ERI2, ERLIN1, ERLN, ERMP1, ESPL1, ETFB, ETFDH, ETV7, EVPL, EXOSC4, EZR, F10, F13B, FA2H, FABP6, FABP9, FAM110C, FAM120A, FAM131C, FAM161B, FAM163A, FAM228B, FAM47A, FAM47E, FANCE, FAU, FBL, FBXL14, FBXL20, FBXL3, FBXL6, FBXO10, FBXO17, FBXO43, FBXO6, FBXW7, FEM1C, FER, FES, FEZ2, FGF13, FGFR1, FGFR4, FIG4, FIP1L1, FKBP4, FLAD1, FLRT1, FMN2, FMO4, FNIP2, FOXD1, FOXD4L4, FOXD4L5, FOXD4L6, FOXH1, FOXN4, FRG1, FRMD5, FRMPD4, FSD2, FTSJ3, FUOM, FZD4, FZR1, G3BP2, GAB1, GABPB1, GABRA4, GABRG1, GABRR3, GADD45A, GALNT7, GART, GASK1A, GBF1, GBP6, GCKR, GDNF, GDPD3, GDPD5, GEMIN5, GID8, GJD3, GLP2R, GLRX5, GLT1D1, GLT6D1, GMEB1, GMNC, GNAQ, GNG8, GNGT2, GPA33, GPATCH2, GPATCH4, GPC5, GPCPD1, GPER1, GPLD1, GPR119, GPR139, GPR150, GPR173, GPR52, GPR63, GPX5, GRB7, GRHPR, GRIA1, GRIN2B, GRIN3A, GRK1, GRM3, GSDMB, GSG1, GSR, GSS, GTSE1, GTSF1L, GUCA1B, GUCY2C, GYPB, GYS2, H2AC13, H2AC16, H2AC18, H2AC19, H2AC20, H2AC25, H2AC4, H2BC26, H3C13, H3C14, H3C15, H4C7, HCRTR1, HDGF, HEATR5B, HEBP1, HECTD4, HELB, HELQ, HEMGN, HEPACAM, HERC2, HERC3, HERC6, HGFAC, HGH1, HHLA1, HIBCH, HILPDA, HIPK1, HIVEP2, HLA-F, HLF, HMGA1, HNF1B, HNRNPA1L2, HORMAD2, HOXA1, HOXC12, HOXD9, HSD3B1, HTR2C, HUNK, IAPP, IBTK, ICA1, IFI27, IFI27L2, IFI6, IFIT1, IFIT3, IFITM1, IFITM3, IFNA4, IFNA8, IFNL1, IFNL3, IFRD2, IFT172, IFT22, IFT70A, IGF2BP3, IGFL4, IGIP, IKBKE, IL17D, IL17RA, IL22RA2, IL24, IL25, IL26, IL27RA, IL31RA, IL36R, IL4, INCENP, INHBB, INKA2, INPP5B, INSIG2, INSM1, INTS6, IRAK1, IRAK2, IRF5, ISCA1, ISG15, ISLR2, ISOC2, ITGB1BP2, ITIH6, ITLN1, IVNS1ABP, IZUMO3, KATNIP, KAZN, KBTBD12, KCNA10, KCNC2, KCNJ3, KCNK5, KCTD15, KCTD18, KIAA0825, KIDINS220, KIF15, KIF2B, KIF3B, KIR2DL3, KIR2DS4, KLF3, KLHL10, KLHL15, KLHL2, KLHL3, KLHL32, KLHL36, KLHL38, KLHL5, KLK10, KLK7, KNG1, KRABD2, KRT3, KRT34, KRTAP10-8, KRTAP19-7, KRTAP4-6, KRTAP5-10, KRTAP5-7, KRTAP7-1, L3MBTL4, LAMA5, LAP3, LARP1B, LASP1, LASP1NB, LCE1C, LCE5A, LCOR, LGR5, LHB, LHFPL3, LIF, LIG3, LIMA1, LIN7A, LIPJ, LLGL1, LMBRD1, LMLN, LNX1, LONP2, LRBA, LRFN1, LRFN4, LRIT1, LRP2, LRRC18, LRRC26, LRRC8D, LRRFIP1, LRRTM2, LRTOMT, LSAMP, LTAP1, LUZP4, LY6D, LY6E, LYRM7, M6PR, MAF1, MAGEB1, MANBA, MANF, MAP1LC3C, MAP2K2, MAP2K6, MAP3K9, MAP9, MAPK10, MAPK14, MAPKAPK3, MARCHF11, MARCHF6, MARCO, MATN1, MAVS, MBD3, MBTD1, MC3R, MCF2, MDH1, MECOM, MED1, MED9, MEGF10, MEN1, MEPE, METTL15, MFSD12, MFSD2A, MGA, MGARP, MICAL2, MID2, MIDN, MIEN1, MIIP, MIP, MLF2, MLLT11, MLLT6, MMP7, MMUT, MPHOSPH9, MPRIP, MRGPRX2, MRGPRX3, MROH2B, MRPL16, MRPL27, MRPL45, MRPL51, MRPS12, MRPS24, MRTO4, MS4A10, MT3, MTMR8, MVB12A, MX1, MYBL2, MYC, MYH6, MYL3, MYO3A, MYOZ1, MZT1, N4BP2, NAA10, NANOG, NBAS, NCAPH, NCLN, NDC80, NDFIP2, NDRG4, NDUFA11, NDUFA7, NDUFB8, NECAB1, NEDD8, NEIL2, NEK1, NF1, NFIX, NHSL2, NKX2-2, NKX3-1, NLRP7, NME1, NME2, NOC2L, NOP16, NOS2, NOTCH4, NOX3, NPHP1, NPVF, NPY5R, NR1H2, NR1I2, NR1I3, NR2E3, NR5A1, NRAP, NRK, NRSN1, NSDHL, NSRP1, NUDT12, NUDT15, NUDT4, NUDT9, NUP210, NWD2, NXPH1, NXT1, OAS1, OAS3, OBI1, ODR4, OGA, OPRL1, OR10G9, OR10S1, OR11H12, OR11H2, OR1E1, OR1K1, OR2A1, OR2A42, OR2G6, OR2T8, OR2W3, OR4K13, OR4Q2, OR51T1, OR5AR1, OR5B17, OR5D13, OR5K3, OR6C70, OR7G2, OR8H1, OR9I1, ORM1, OSBPL10, OSBPL2, OSR1, OTOF, OTOL1, OTP, OTUB1, OXA1L, P2RY4, PA2G4, PACSIN3, PADI1, PADI6, PAGR1, PAPPA2, PARM1, PARP10, PARP12, PARP14, PARP9, PARVB, PASD1, PATE1, PAX4, PAX9, PCBP1, PCDH11Y, PCDH15, PCED1A, PCGF2, PCSK2, PCTP, PDCD2L, PDE11A, PDE6B, PDRG1, PDXDC1, PDZRN4, PEX5, PFN1, PGA3, PGAP3, PGBD4, PGLS, PGM2, PGM2L1, PHACTR4, PHB2, PHC1, PHF20, PHLDA3, PHTF1, PIF1, PIGM, PIP4K2B, PIP4P2, PIP5K1C, PJA1, PJA2, PKDCC, PKNOX2, PKP4, PLA2G1B, PLA2G4C, PLA2G4D, PLA2G4E, PLAAT3, PLCB1, PLCB4, PLCZ1, PLEKHA8, PLEKHF1, PLEKHF2, PLEKHG7, PLIN5, PLK1, PLSCR1, PLSCR5, PLXNB2, PM20D1, PML, PNMT, PNPLA3, PNPT1, POF1B, POLR1B, POLR1G, POLR2G, POM121L2, POMGNT1, PON1, PON3, PORCN, PPARG, PPDPF, PPEF1, PPFIBP2, PPIG, PPIP5K1, PPIP5K2, PPM1L, PPP1R3A, PPP2R1A, PPP3CA, PPP4R4, PPP6R3, PRAME, PRAMEF15, PRAMEF9, PRDM13, PRG2, PRG3, PRIMPOL, PRKAR1A, PRMT5, PRND, PROK2, PRP4K, PRPF6, PRPH2, PRR15, PRR27, PRRG1, PRSS3, PRSS57, PSENEN, PSMB11, PSMB3, PSME2, PTGES2, PTK6, PTPMT1, PTPN13, PTPN7, PTRHD1, PVR, PYDC1, PYROXD2, QDPR, QPCT, QSOX1, RAB11B, RAB26, RAB27B, RAB39A, RAB41, RABGGTA, RAD51B, RAG1, RALYL, RANBP3, RANBP9, RAP1GDS1, RAPGEF2, RAPGEF4, RAPSN, RARG, RBBP7, RBBP8, RBM26, RBP5, RCC1, RCL1, RELB, RFPL1, RGS20, RGS7, RGSL1, RHBDF2, RHNO1, RHOB, RHOBTB2, RIGI, RILP, RILPL1, RIPK1, RIT2, RLN1, RNASE12, RNASEK, RNASEL, RNF144B, RNF152, RNF181, RNFT1, ROPN1, RPIA, RPL11, RPL14, RPL19, RPL23, RPL24, RPL36, RPL39, RPLP0, RPLP1, RPLP2, RPS19, RPS27A, RPS27L, RPS28, RPS29, RPS6KA4, RPS7, RREB1, RSPO2, RUFY4, RUNDC1, RWDD2A, RXFP3, S100A5, S1PR3, SAFB, SANBR, SBK3, SC5D, SCAPER, SCARB2, SCLY, SCN10A, SCN5A, SCPEP1, SCRN3, SDHA, SDK1, SEC16A, SEC24D, SECTM1, SEMA6A, SENP7, SERF2, SERINC1, SERPINA11, SERPINA3, SERPINA9, SERTAD4, SESN2, SETD7, SEZ6, SEZ6L, SF1, SF3A3, SFRP5, SH3BP4, SH3GL3, SH3RF1, SHC4, SI, SIAH1, SIGLEC11, SIX6, SKA1, SKIC3, SKIDA1, SLAIN2, SLAMF9, SLC10A5, SLC12A2, SLC13A1, SLC16A14, SLC17A1, SLC17A4, SLC22A1, SLC22A16, SLC22A23, SLC23A2, SLC25A15, SLC25A4, SLC25A5, SLC2A13, SLC2A6, SLC35B3, SLC35D2, SLC35F5, SLC38A3, SLC39A11, SLC39A2, SLC51B, SLC6A15, SLC6A7, SLC8A2, SLCO5A1, SLK, SMARCD1, SMIM12, SMPDL3B, SMYD5, SNAP91, SNRPA, SNX25, SOCS7, SORT1, SOS2, SOWAHB, SOX1, SOX8, SPAG9, SPATA16, SPATA17, SPATA6, SPATA7, SPDEF, SPIN2A, SPINK5, SPINK8, SPMAP2, SPOCD1, SPR, SPRY1, SRBD1, SRCIN1, SREBF1, SRGAP1, SRP19, SRSF12, SSMEM1, ST8SIA2, STAC3, STAP2, STAR, STARD3, STARD7, STAT1, STAT2, STAT6, STEAP1B, STXBP2, SUB1, SUFU, SYN2, SYNGR3, SYNRG, SYT12, TACC3, TAF10, TAF4B, TAGLN3, TAPBPL, TARBP1, TAS2R4, TAS2R41, TAS2R42, TBC1D12, TBC1D20, TBC1D3, TBC1D3B, TBC1D3C, TBC1D3F, TBCK, TBK1, TBX4, TCAP, TCF23, TDRD12, TDRD15, TECR, TEDC2, TEFM, TET2, TEX2, TEX261, TEX29, TEX36, TEX38, TFAP4, TFCP2L1, TGM1, THAP6, THBS4, THG1L, THOC7, THSD7B, TICAM1, TIMCC, TIMM10, TIMM44, TIPE1, TKT, TKTL1, TLCD3A, TLR2, TM9SF3, TMC1, TMC3, TMC5, TMCC2, TMCO5A, TMEM106A, TMEM132D, TMEM135, TMEM150C, TMEM151B, TMEM165, TMEM168, TMEM17, TMEM178B, TMEM190, TMEM192, TMEM196, TMEM201, TMEM202, TMEM40, TMEM45B, TMEM52, TMEM52B, TMEM63A, TMEM63C, TMEM79, TMLHE, TMPRSS2, TMPRSS4, TMPRSS6, TMPRSS9, TNFAIP2, TNFRSF8, TNFSF9, TNIP1, TOM1L2, TOMM5, TOP1MT, TOR3A, TOX3, TP53I11, TPCN1, TPH2, TPRA1, TPSG1, TRABD2A, TRAF3, TRAF7, TRAPPC1, TRAPPC11, TRDN, TRHR, TRIB2, TRIB3, TRIM14, TRIM23, TRIM36, TRIM39, TRIM40, TRIM43B, TRIM51, TRIQK, TRMT112, TRMT61A, TRPM8, TSSC4, TSSK6, TTC12, TTC3, TTC9, TTC9C, TTLL7, TUBGCP5, TULP2, TXLNG, TXNDC2, TYMS, TYRO3, UBA6, UBALD2, UBD, UBE2C, UBE2D3, UBE2L6, UBE2O, UBE2R2, UBE3B, UBL7, UBQLN4, UBXN6, UFSP2, UHRF1, UNC13B, USE1, USF2, USH1C, USP18, USP2, USP22, USP40, USP47, USP53, UTP18, VAPB, VIPR1, VIPR2, VPS37B, VPS37C, VWDE, WBP11, WDFY3, WDR12, WDR4, WDR41, WDR74, WDR86, WFDC10A, WIPF3, WIZ, WNK1, WNK3, WNT10A, WNT8A, WSB1, XAF1, YARS2, YBX3, YJU2, YTHDC1, ZBTB44, ZC3H12A, ZDHHC12, ZDHHC18, ZFAND4, ZFHX3, ZFP1, ZMYM1, ZMYM4, ZMYND15, ZNF10, ZNF12, ZNF124, ZNF157, ZNF217, ZNF226, ZNF254, ZNF28, ZNF280A, ZNF280B, ZNF3, ZNF347, ZNF350, ZNF383, ZNF415, ZNF416, ZNF429, ZNF43, ZNF432, ZNF443, ZNF449, ZNF460, ZNF467, ZNF480, ZNF488, ZNF491, ZNF527, ZNF543, ZNF563, ZNF564, ZNF565, ZNF571, ZNF577, ZNF578, ZNF606, ZNF611, ZNF618, ZNF628, ZNF649, ZNF676, ZNF687, ZNF69, ZNF700, ZNF705B, ZNF71, ZNF726, ZNF747, ZNF766, ZNF793, ZNF808, ZNF816, ZNF83, ZNF836, ZNF846, ZNF860, ZNF888, ZNF91, ZP3, ZP4, ZPR1

Column: 41598_2020_69905_MOESM5_ESM.xlsx-3_4-Unnamed_8
Caption: MIR205HG and PCAT18 in both cohorts (R > 0.3 p-value < 0.05) (Supplementary data **3.1**)  Supplementary Data 3
Genes (321): ABHD12B, ABHD17C, ACOX2, ADIPOR1, AFF4, AGPS, AGR2, AGR3, ANG, ANKHD1-EIF4EBP3, ANKRD34A, ANKS6, APOA5, APOF, AQP2, ARF4, ASIC3, ATG10, ATP2C2, B3GNT6, BCLAF3, BLZF1, BPIFA2, BPIFB1, BPIFB2, BPIFB6, BRPF3, C15orf62, C1orf226, C2CD2L, C3orf49, C3orf62, C4BPB, C5AR2, C5orf15, C7orf25, CALM2, CAPN2, CAPN8, CATSPERB, CBLN4, CCDC125, CCDC160, CCDC87, CCDC9B, CD46, CDKL3, CEACAM1, CEACAM3, CEACAM6, CFAP126, CFAP61, CFAP74, CHDH, CHST6, CIB3, CISH, CKMT2, CLDN2, CLEC16A, CLINT1, CMTM8, COPA, CREB3, CREB3L1, CREB3L4, CRY2, CRYM, CXCL17, CYP3A5, CYSLTR1, DCST2, DNAH12, DNAH5, DNAL1, DOLK, DYNAP, ECT2L, EDEM3, EEF2K, EFNA5, EIF4E1B, ELMO2, EML1, ERGIC1, ERI2, EYA4, FAIM2, FAM114A2, FAM120B, FAM135B, FAM151B, FAM3B, FBXO38, FKBP7, FMOD, FOXA1, FOXP1, FRMD4B, FRY, G6PC2, GALNT10, GALNT12, GALNTL6, GET1, GFPT1, GJB1, GK, GLRX, GOLGA5, GOLM1, GOLPH3L, GPC4, GPR141, GPX8, GSDMC, GSTA5, GUCA1B, HARBI1, HDAC11, HEY2, HHAT, HLCS, HPX, HSPA2, HSPA4, IFT172, IFT70A, IGIP, IGSF9B, IL17RE, ITIH6, IYD, KCND2, KCNJ12, KCNS3, KCTD6, KIF16B, KIF3A, KLHDC9, KLHL9, KRT12, KRT40, LCA5L, LCMT2, LFNG, LGTN, LIMK2, LIN28A, LINGO1, LINGO4, LMBRD1, LRP11, LRRC31, LRRIQ4, LSMEM2, LYRM7, MAGED1, MAGIX, MANSC1, MATN3, MDFI, MIA2, MIA3, MID2, MINDY3, MLPH, MMEL1, MOBP, MORC4, MPC1, MS4A8, MTARC2, MUC1, MUC21, MUC5B, MUCL3, MYRIP, NCSTN, NDFIP1, NET1, NEUROD2, NFASC, NFATC4, NFX1, NOSTRIN, NOXO1, NPC1L1, NPRL2, NUAK2, PAQR4, PBOV1, PCDH20, PDE11A, PDE4DIP, PDXDC1, PGAP3, PIAS3, PIGC, PIWIL1, PIWIL2, PLCB4, PLXNA2, POFUT2, PPARD, PPIP5K1, PPP1R11, PPP1R14D, PPP1R1B, PRRC1, PTPN3, PTPRU, PURA, PYGL, RALGAPA1, RASSF10, RBFOX1, RBMS2, REEP1, REPS2, RFESD, RIIAD1, RIPPLY1, RNASE4, RNF183, RNF185, RORC, RSPH1, RXFP4, RYBP, S100A11, S100A13, S100A14, S100P, SACK1E, SAV1, SAXO2, SCGB1D2, SCGB2A1, SCGB2A2, SDHC, SEC24D, SELENBP1, SEMA3F, SGPP2, SHROOM1, SIM1, SKP1, SLC13A2, SLC17A5, SLC22A15, SLC26A2, SLC2A10, SLC44A4, SLC44A5, SMAD5, SNAP29, SNTN, SORBS2, SP5, SPACA4, SPAG17, SPATA18, SPATS2L, SPINK13, SPINK4, SRA1, SREK1IP1, SRGAP3, SSUH2, STIMATE, SULT1A1, SULT1A2, SYTL5, TBC1D8B, TCEA3, TCEAL8, TCEAL9, TEX55, TFF1, TFF2, TFF3, TGM2, TGM3, TIGD6, TLR5, TMC4, TMED7-TICAM2, TMEM167A, TMEM178A, TMEM190, TMEM82, TMEM9B, TMF1, TMPRSS3, TNS2, TNS4, TOX3, TRIM38, TSC2, TSPAN13, TSPAN6, TSTD1, TTC3, UAP1, UBA3, UBE2B, UBE2R2, UCN, UGT2B4, ULBP3, UMODL1, UNC13B, UNC5A, UNC79, UNC93A, VSIG1, YIPF5, ZCCHC10, ZNF311, ZNF491

Column: 41598_2020_69905_MOESM5_ESM.xlsx-3_4-Unnamed_12
Caption: MIR205HG and PCAT18 in both cohorts (R > 0.3 p-value < 0.05) (Supplementary data **3.1**)  Supplementary Data 3
Genes (776): AARD, ABCA4, ABCA7, ABCA9, ABCB5, ABCC9, ABHD1, ABL2, ABTB1, ACAD11, ACADS, ACRBP, ADAM32, ADAM33, ADAMTS10, ADAMTS13, ADAMTS14, ADAMTS15, ADAR, ADGRA2, ADGRF5, ADGRG3, AFAP1L2, AGAP4, AGAP6, AGO4, AGPAT1, AGT, ALDH3B1, ALDOB, ALK, AMOTL1, AMOTL2, AMPD2, AMT, AMY2B, ANK2, ANKRD10, ANO8, AP2B1, APBB1, AQP7, ARAP1, ARHGAP23, ARHGAP29, ARHGAP30, ARHGAP31, ARHGEF11, ARHGEF17, ARHGEF2, ARHGEF9, ARID3B, ARL11, ARMC9, ARMH3, ARNT, ASB12, ASB13, ASB15, ASB16, ASH1L, ASIC3, ASXL1, ATF6, ATF6B, ATG16L2, ATP1A4, ATP6V0A1, ATXN1, B3GALT4, B4GALT3, BCL2, BICDL2, BICRAL, BMPER, BNC1, BPIFB1, BRD10, BTBD19, BTBD9, BTN2A1, BTN3A1, BTN3A3, C10orf105, C11orf42, C14orf180, C16orf86, C19orf44, C1orf56, C2, C2CD2L, C2CD3, C3orf18, C5AR1, C5AR2, C6orf89, C9orf72, CA14, CABP4, CACNB1, CALCOCO1, CALML4, CALML6, CAMK2B, CAND2, CAPN11, CASC3, CASKIN1, CASQ1, CBARP, CCDC116, CCDC121, CCDC13, CCDC14, CCDC142, CCDC146, CCDC170, CCDC191, CCDC30, CCDC33, CCDC50, CCDC7, CCDC78, CCDC87, CCDC89, CCDC9B, CCL15, CCP110, CCR8, CCR9, CD300LB, CDADC1, CDK12, CEACAM16, CEACAM19, CEND1, CEP120, CEP164, CES4A, CFAP126, CFAP157, CFAP263, CFAP44, CFAP58, CFAP61, CFAP91, CGGBP1, CHRD, CHRNA9, CHST15, CIDEC, CIMAP3, CISD3, CLDN15, CLDN2, CLEC12B, CLK2, CMYA5, CNST, CNTNAP1, COL22A1, COL24A1, COL27A1, COL4A1, COL4A2, COL5A3, COL7A1, COL9A2, COLQ, COPA, CORO7, CPLANE1, CPLANE2, CPLX3, CPO, CRABP2, CREB3L4, CREBBP, CRISP2, CSF3R, CSPG4, CTPS2, CTSZ, CUL9, CWC25, CXCR2, CYB5R5, CYP2C18, CYP2C8, CYP2E1, CYP2F1, CYP2S1, CYP3A4, CYP4B1, CYSLTR2, DAAM2, DAGLA, DCAF4L1, DCAF8, DCDC2, DCDC2B, DCST1, DCST2, DEDD, DENND4B, DHX16, DIP2C, DIPK1B, DIXDC1, DLEC1, DMXL2, DNAH1, DNALI1, DNASE1L2, DNHD1, DNM3, DOC2A, DOCK10, DOCK2, DPY19L2, DRC7, DRC9, DRP2, DSTYK, DUSP12, DYRK3, ECHDC1, ECT2L, EDAR, EFHC2, EFNA1, EHBP1L1, EME2, ENTREP3, ERCC4, ERI2, ERICH1, ESPNL, ETV3, ETV3L, EVC, EXOC2, EZH1, FAM171B, FAM194C, FAM209A, FAM81B, FAM90A1, FAT2, FBF1, FBXL20, FBXO2, FBXO39, FBXO40, FCHSD1, FGF1, FILIP1, FMO2, FNBP4, FOXD4L1, FOXE1, FOXO4, FPR3, FRS3, FSD1L, GAB2, GABPB2, GAL3ST1, GAS2, GBGT1, GCNA, GCNT4, GCNT7, GCOM1, GCSAM, GDPD5, GFAP, GGA2, GGNBP2, GHRL, GJD3, GLRA2, GOLGA6B, GOLGA6L10, GOLGA8B, GON4L, GPALPP1, GPANK1, GPATCH8, GPBAR1, GPR179, GPR31, GPR83, GPSM1, GPT, GRAPL, GRIN1, GRM1, GSDMB, GSG1, GTF3C1, GUCA1B, HACD4, HAPLN2, HAS2, HBG2, HDAC5, HDAC7, HEYL, HMGN4, HOXD4, HRH2, HSPA1L, HYDIN, IFNLR1, IFT140, IFT38, IFT70A, IFT74, IFT80, IGFALS, IGFBP4, IGFBP5, IGSF9, IL11RA, IL12A, IMPG2, INPPL1, IRAK2, IRF6, ITGA8, ITGAX, JAG2, KATNAL1, KATNIP, KCNA4, KCNAB2, KCNIP1, KCNIP2, KCNJ10, KCNQ4, KCTD19, KHDC4, KIAA0040, KIAA1328, KIAA1614, KIFAP3, KIFC2, KIRREL1, KLF13, KLHDC9, KLHL10, KLHL12, KLHL3, KLHL42, KLK10, KLK13, KRABD4, KRT40, KRTAP17-1, KRTAP5-1, KRTAP5-8, KRTAP5-9, L3MBTL1, LAMA5, LASP1, LASP1NB, LENEP, LENG8, LIG4, LILRA6, LILRB1, LIMS3, LOXHD1, LOXL3, LRCH1, LRIT3, LRRC27, LRRC34, LRRC66, LRRC69, LRRN2, LRRTM2, LTB4R2, LURAP1, LY6G5B, MACROD1, MAGEA8, MAGEE1, MAP3K12, MAP3K3, MAPK15, MAPKAPK2, MAPKBP1, MARF1, MASP2, MATN2, MCCD1, MDC1, MDM4, MED1, MEF2A, MEF2D, METTL25B, MFSD6L, MGAT3, MICB, MLLT6, MLXIPL, MMP9, MNT, MOCS1, MPDZ, MPHOSPH8, MPZ, MRGPRD, MRPL45, MRTFB, MSH5, MSL1, MUCL3, MYH11, MYH3, MYO15A, MYO15B, MYO19, MYOM1, MYOZ3, N4BP2L2, NAIP, NBPF15, NBPF9, NDST1, NECTIN4, NEK11, NEMF, NES, NEUROD2, NFASC, NFATC2IP, NFATC4, NHLRC4, NHSL2, NIN, NIT1, NKTR, NLRP9, NME9, NMNAT2, NNAT, NODAL, NOS1AP, NOTCH1, NOTCH4, NPHP3, NPR1, NPR2, NRBP2, NTRK3, NUCKS1, NUP210L, NUTM2A, NUTM2D, OBP2A, OBSCN, OGT, OLFML2A, OLR1, OR13J1, OR2AE1, OTUD7B, PABPC1L, PAH, PAK3, PALD1, PALM2AKAP2, PAN2, PAQR6, PARD3B, PBX1, PBX2, PBXIP1, PCDH18, PCGF2, PCNT, PDCD11, PDE1C, PDE6B, PDGFRB, PDS5B, PEAK1, PEAR1, PEX19, PGBD1, PGBD4, PGK2, PHACTR1, PIGM, PIGQ, PIP4K2B, PIP5K1A, PITX1, PIWIL2, PKD1, PLA2R1, PLAC8L1, PLCB2, PLCD4, PLEKHA6, PLEKHM3, PLPPR4, PLSCR4, PLXDC1, PLXNA1, PLXNA2, PNISR, PNMA1, POFUT4, POGK, POGZ, POLN, POTEH, PPOX, PPP1R10, PPP1R12B, PRDM15, PREX1, PRG2, PRICKLE4, PROK1, PRRT2, PRSS53, PSEN2, PSMB3, PTGER2, PTP4A3, PYGM, QSOX2, RAB11FIP2, RAB29, RAB30, RALGAPA1, RAPGEF4, RASL10B, RASSF10, RBBP5, RBMS2, RELN, REM2, REPS2, RGS16, RHBDL1, RING1, RND2, RNF112, RNF175, RNF207, RNMT, RPAP1, RPGRIP1L, RPL19, RPL23, RRAGB, RRM2, RSPH10B2, RUFY2, RUSF1, RXFP4, RXRB, RXRG, SAG, SALL2, SAXO4, SCAMP3, SCGB1D2, SCGB2A1, SCGB2A2, SCNN1D, SDHC, SEC31B, SELENOM, SEMA3F, SEMA4G, SEMA6B, SEMA6C, SERP2, SERPINE3, SETD1A, SETDB1, SGCB, SGK2, SH2B3, SH3BP5L, SHOX, SHROOM4, SIGLEC1, SIGLEC5, SIRPB2, SKAP1, SLC16A8, SLC19A3, SLC22A24, SLC22A25, SLC25A34, SLC26A2, SLC26A4, SLC27A1, SLC29A1, SLC35G2, SLC39A13, SLC3A1, SLC41A1, SLC45A4, SLC50A1, SLC60A1, SLC6A16, SLC8A1, SLC9A8, SLX4, SMAD7, SNAPC4, SNCG, SNRNP48, SNX9, SOCS7, SORBS1, SPACA4, SPAG8, SPATA12, SPATA13, SPATA17, SPATA31G1, SPATA7, SPEF2, SPEG, SPON2, SPRED3, SRCIN1, SRRM2, SSUH2, ST3GAL2, ST6GALNAC6, STAB1, STARD8, STK36, STPG3, STRC, STX16, STX1B, SYNE1, SYNGAP1, SYT15, SYT7, SZT2, TADA2A, TAFA2, TAGLN2, TAS2R4, TAS2R5, TBC1D26, TBC1D3, TBC1D3B, TBC1D3H, TBC1D9, TCEANC, TECPR1, TECTA, TEKTIP1, TERF2, TERT, THPO, THRA, TIAM2, TJAP1, TLDC2, TLN1, TLR5, TMEM151B, TMEM220, TMOD2, TMPRSS3, TNNT2, TNRC6A, TNS1, TNXB, TOPORS, TOR4A, TPH1, TPRN, TRIM17, TRIM39, TRIM46, TSEN2, TSLP, TSPAN11, TSPAN19, TSPOAP1, TSSK3, TSSK4, TTC16, TTC23L, TTLL3, TUB, TUBA8, UBAP2, UBL4B, UBQLNL, UCP3, UNC5B, UPF2, USP2, USP21, USP35, USP49, VAMP2, VASH1, VPS45, VPS4B, VPS72, VWA2, VWA3A, VWA7, VWDE, WBP1L, WDR24, WDR27, WDR35, WDR81, WDR90, WDR97, WNT9A, XKR5, YJEFN3, YY1AP1, ZBTB22, ZBTB38, ZBTB4, ZBTB7B, ZC3H10, ZC3H12B, ZDHHC11, ZEB1, ZFC3H1, ZFP92, ZFY, ZKSCAN8, ZMIZ2, ZNF169, ZNF182, ZNF214, ZNF236, ZNF239, ZNF251, ZNF324B, ZNF333, ZNF397, ZNF407, ZNF426, ZNF451, ZNF469, ZNF483, ZNF496, ZNF500, ZNF501, ZNF519, ZNF532, ZNF578, ZNF646, ZNF660, ZNF687, ZNF763, ZNF792, ZNFX1, ZSCAN16, ZSCAN30, ZXDA

Column: 41598_2020_69905_MOESM5_ESM.xlsx-3_4-Unnamed_16
Caption: MIR205HG and PCAT18 in both cohorts (R > 0.3 p-value < 0.05) (Supplementary data **3.1**)  Supplementary Data 3
Genes (89): ADIPOR1, AGR2, ANGPT2, ATF6B, ATG10, ATP2C2, ATXN1, C2CD2L, CCDC30, CDK12, CEACAM3, CEACAM6, CISD3, CLINT1, COL24A1, COLQ, CREB3L1, CREB3L4, CWC25, CXCL17, CYSLTR1, DDAH1, DNAJB5, ERGIC1, ERI2, FAM3B, FBXL20, FBXO38, GDPD5, GFPT1, GSDMB, GUCA1B, IFT70A, ITGB6, KATNIP, KLHL3, LAMA5, LASP1, LMBRD1, LRRTM2, LYRM7, MED1, MIA3, MLLT6, MMP11, MRPL45, MUC5B, NHSL2, NOTCH4, PAQR4, PBOV1, PCGF2, PDE4DIP, PDXDC1, PGBD4, PIGM, PIP4K2B, PLCB4, PPP1R14D, PRDM6, PRRC1, PSMB3, RAPGEF4, RFESD, RPL19, RPL23, RYBP, S100A11, S100A13, S100A14, S100P, SLC13A2, SLC44A4, SOCS7, SPATA17, SPATA7, SRCIN1, TAS2R4, TBC1D3, TBC1D3B, TCEA3, TIGD6, TMEM151B, TPM2, TRIM39, TSPAN13, YIPF5, ZCCHC10, ZNF578
